Paper: PMC10785360
Source: Rummagene, which extracts columns of genes from supplementary tables. Genes are given as human symbols even where the study used another organism, and not in the table's order.

Column: 12920_2023_1774_MOESM1_ESM.xlsx-Module_green-Gene_Name
Caption: Based on the dataset GSE**1**  Additional file 1: Table S1. The genes list of Green and Turquoise modules
Genes (102): CD177 METRNL IRAG1 C1QTNF7 VEGFA SLCO4A1 RASD1 SLC2A1 RETN GADD45G LDLR RCVRN GJA4 OXTR SLC39A14 TSC22D3 IL1B GADD45B HEYL HILPDA BAG3 CEBPD MERTK IL18R1 ZFP36 NID1 SLC6A13 B4GALNT3 BTG2 JUN CUZD1 ADM MGAM PCDHGA12 ARRDC3 CRISPLD2 PARD3 YBX3 LMOD1 AEBP1 GIMAP5 PRX IER5L CAVIN2 CDKN1A FOS MKNK2 CCN1 IL33R SERPINH1 CXCL1 TEX15 PCK1 SOD3 PLIN2 FXYD2 GADD45A COL4A2 DUSP1 KCNE4 DLL4 EMP1 PPBP DCAF5 HSPB1 SIK1 HSPA1A NBPF10 CP STC1 TUBB2B APOLD1 HSPA1B CSF3 IL6 GPR4 LGI4 TOGARAM2 MMP8 ADAMTS9 FAM107A SOCS3 CXCL2 S1PR1 JUNB GNA14 TNF LYVE1 TGFB2 IL1R2 FOSL2 COL4A1 CRLF1 HAMP CGNL1 P4HA1 PRB2 ALDH1L1 THBS1 MAFF ANGPTL4 KRTAP5-1

Column: 12920_2023_1774_MOESM1_ESM.xlsx-Module_turquoise-Gene_Name
Caption: Based on the dataset GSE**1**  Additional file 1: Table S1. The genes list of Green and Turquoise modules
Genes (522): SIGLEC1 HEYL PLIN4 S100A12 CHST3 S100A3 GJB6 ERG CC2D2A ABHD1 GGT5 RAB42 LMOD2 EDN1 CLEC18C TRIP6 ACSL5 ANTXR1 GNG5 MMP2 IRF1 GDPD2 FAM107A S100A9 SLC39A12 HSD17B6 GPR171 MGST1 MICB APOLD1 ADGRG5 ID4 JAML PCDH18 LCN6 S100A8 EFEMP1 FAM81B EPHB4 FAM181A SH3TC1 KCNE4 ALDH1L1 RELL1 RIPK3 TGM2 SOD3 IRAK3 F11R RFX2 SYTL4 PDLIM5 CIMAP1B CNTFR LRAT CD163 ATP1B2 EFEMP2 CLDN10 APOL6 ABI3BP PF4 ORM1 SULT1C4 FKBP5 TBC1D26 BBOX1 CKMT2 MLC1 ITGB8 GSTM1 TNFRSF6B CD93 IRF7 THNSL2 SMOC1 NID1 FAM167A GPR4 RHOD SLC25A48 S100A2 NWD1 PLP2 RGR TM4SF1 PAX6 GDF15 RETN GJB2 H3C2 ZIC5 EFNA4 LHX1 RHPN2 GJA5 RNF135 SEMA4B AQP4 PLXNB1 SERPINE3 TLR4 ECHDC2 DNAI1 GRAMD2B CEACAM1 ZFP36 NKAIN4 THBD SLC1A3 PRKD3 IFITM2 OMD DDIT4L PLSCR4 CXCL2 PYROXD2 ATOH8 TST C4B STOM STEAP3 STK17B IFITM3 OSMR HPR ESPNL SYCE2 CYP3A7 DDX60 HFE CMKLR1 ETNPPL PON2 ANGPTL4 SLC25A18 TFCP2L1 CD99 EGFR PLPP3 NRTN IL1R1 LGALS4 PLEKHA7 IMPA2 YAP1 LPAR4 NFE2 TUBB6 TNC TGFBR3 PODNL1 HBB TNFRSF1A RHOBTB3 MYBPC1 KIF19 H1-3 SERPINA3 LILRB2 ZNF730 HSPB7 CD38 STARD8 CP PRRX2 PI16 NTSR2 RFX4 OXTR TIMP3 EPHX1 GALP CCL25 TENT4B PAPLN FOXF1 TMEM176A SLC2A4 FERMT2 SSPN MT1G DTNA PGLYRP1 LOXL4 CALML4 MATN3 TBX1 FOXO1 ADGRA3 LRIG1 E2F2 ID3 EMX2 ZIM2 SLC15A2 TAS2R30 SLCO1C1 CABLES1 LILRB3 AHCYL1 CARTPT CYP4F12 SARDH GABRG1 TRIL CYP11A1 IL6 SLC16A9 BCL6B KRTAP19-2 MYOZ1 CLDN5 IL21R IGDCC4 RAB13 NFATC4 KCNRG CST6 RSPH4A KCNN3 CNN3 LEPROT LYN TCF7 ACADS H1-2 PBXIP1 GAB3 PDPR TSKU RLN2 HMOX1 NUPR1 ENTREP1 AGT BHMT2 LIMK2 MR1 SLC7A2 CHI3L2 HLA-DRB5 PAX2 WFIKKN2 TMT1B FAH PRRG4 CA12 CD302 HSPA6 SRPX CLDN23 CHST14 WSB1 MEGF10 TTR ADRA2B H2AC19 ELOVL2 P2RY2 CES1 RASL12 PDLIM3 ITGB4 ARRDC3 IL17RD TEAD2 LCK NFATC1 PRSS35 TIMP1 ACSS3 MYL3 TMPRSS3 TRAF3IP2 ANG TRAF4 ADA2 FXYD1 TNFRSF11B GJA1 ACOT6 DDR1 NTRK2 MPZL2 RXRG PKDREJ PITPNC1 TMPRSS5 PAMR1 ANGPT1 F5 LRP10 CD58 TUBB2B ECSCR FGFRL1 NPAS3 SCGB1D2 ADGRF3 KLF2 SLC44A2 CDA ANGPTL1 TXNIP SIRPB2 AZGP1 ABCA6 BMPR1B RNASE4 TPD52L1 TMEM255A HHEX KLF15 EVC2 AHSP IL4R LGALS12 GSN SLC1A2 FOXJ1 ACACB RAB34 TTC38 CNTNAP3 MT1X ADGRG2 GPRC5C ARMC3 YBX3 SLC44A3 F3 ISLR2 HEPH PTGIR CALB2 CC2D2B GFAP FGF2 PDZK1IP1 LRRC32 CYP4V2 GLI1 IL18R1 TMEM176B ITGB3 EMP1 CASP1 HVCN1 GPR143 PPP1R1C SPON1 ITGA4 RFLNB ABCA1 ACVRL1 NFKBIZ APOBEC3G CNTNAP3B NOTCH2 CD300C BAG3 CD48 LRRC3 TGFB2 OTOS S100A16 AQP7 DEFB103B VWF TMCO4 MT1F CYBRD1 PLIN5 PCDHA1 SH2D3A PLD2 CDC42EP4 ENTPD2 SCGB1D1 CASP6 SOCS3 HMGB2 TTC12 EGFLAM MS4A14 CNN2 NAGS STAB1 SOCS1 GPAM AJUBA TBX6 SDS HRCT1 EMP3 ITPKB PRSS21 NEUROD1 SOX9 TMT1A EEF1AKMT3 GRTP1 IL17RB SPMIP8 CTAG1A PLIN1 SERPINB9 TP53BP2 PLAC8 TNFRSF10D RAB20 SOX2 TSSK3 FABP1 HBD BDH2 SYNGAP1 ACSBG1 PIEZO1 RGS22 PHGDH APOL4 DPH6 LY6K TPPP3 UBD MYO7B ALAS2 CASTOR1 CASP4 LPAR3 GSDMD H2AC7 PECAM1 RORC GSTM5 ACKR3 SDC4 LIX1 DDIT4 S1PR1 HEPACAM PLCD1 GPC5 ZNF114 ITPRIP SYCP2 FSIP2 SLC1A5 IGFBP7 CAPG FCGRT INHBB PLA1A MT2A BTN2A2 LTBR PDK4 TAS2R5 GRAMD1C CXCL1 SPARC MMRN1 IRAG1 SERPING1 VIM TLCD1 ARHGEF26 FGFR2 CD79B TNFRSF10C APCDD1 VCAM1 PARD3 GEM RNF19B WEE1 LCA5L PIRT CCDC8 GBP1 IL18RAP MDK HSDL2 LGALS3 PLTP KLRC1 MT1M PHYHD1 DDO TAF7L HEPN1 CDC50B TNFSF13 GNG12 NRP1 DIO3 MTM1 SLC16A1 HP TMBIM1 SLC14A1 ZNF442 APLNR F2RL1 KCNK13 MT1E MAP3K8 ELOVL3 UBE2C PCDHGA9 PTTG1IP ANXA2 ANGPT2 GMPR AGTRAP CD44 MT1B TRIM38 CYP4F11 AHNAK

Column: 12920_2023_1774_MOESM2_ESM.xlsx-stitch_interactions-node1
Caption: were involved in cytosol, nucleoplasm, transferase complex, cyclin-dependent protein kinase holoenzyme complex, chromosome, and PCNA-p**2**  Additional file 2: Table S2. The detailed interaction relationship of PPI network
Genes (15): BAG3 ADAMTS9 CDKN1A CCNE1 TP53 CDK2 SOCS3 ZFP36 CCND1 CCNB1 CDK4 PCNA SKP2 CCND3 JAK2

Column: 12920_2023_1774_MOESM2_ESM.xlsx-stitch_interactions-node2
Genes (13): GADD45B CDK2 CCND1 ZFP36 CCND3 CCNB1 TP53 SKP2 SOCS3 CDKN1A CCNE1 CDK4 PCNA

Column: 12920_2023_Article_1774.nxml--Gene
Caption: Based on the dataset GSE**1**  Descriptions of the seven hub genesGPR4SOCS3BAG3ZFP36CDKN1AADAMTS9GADD45B
Genes (7): BAG3 CDKN1A ZFP36 SOCS3 ADAMTS9 GPR4 GADD45B
